Paper: PMC3040565 (part 1 of 3)
Gene lists read by software from the paper's tables and supplementary files (Rummagene). Names were converted to human gene symbols, whatever the organism studied; row order is not kept.

Column: NIHMS33579-supplement-3.xls-Supplementary_Table_2-Unnamed_2; NIHMS33579-supplement-13.xls-Supplementary_Table_12-Unnamed_9
Caption: of 1461 proteins (total hPSD), 748 were detected in all three replicates (consensus hPSD; **Supplementary Table 2**)
Genes (1431): ADGRL3 VARS1 PDE8A PRKCA RAPGEF2 CYTH3 SPIRE1 SEC31A ATXN10 SLC25A22 SNX9 NDUFA7 RPS8 PDHX STIP1 SNAP91 GRIA4 CLIP2 DST TUBB2B LRRC40 CACNB3 NPTX1 CALCOCO1 CTNNB1 MAPRE2 KCTD16 KIAA0408 TNPO1 DMWD SKIC3 PPID ACACA RAP1GAP EPB41L3 VPS35 UBA1 ATP12A HIGD1A GABBR2 RPL7A USP14 YWHAG TRIO PKM CTNND2 EXOC3 GNA13 PARK7 PPP1R9B ACOT7 NDUFS3 NAPA CNTN1 ACTR3 UBE3C SORBS2 TRIM3 RPS11 MACF1 OPA1 SND1 PBXIP1 TKT PDCD6IP ATP6V0D1 TOM1L2 STX4 STK39 SEPTIN9 DNAJC6 VPS45 PLPP3 CLTC PPP1CC RTN3 INA SLC27A4 GPR158 PALM2AKAP2 CAMK2D B3GAT3 NDUFA12 RAB18 CACYBP RGS7 PRKDC TWF1 GSN RANGAP1 WASL SLC25A46 ACTR1B ENPP6 NCAM1 CAP1 DCTN4 EMC2 GPX1 TJP1 ERBIN PFKP PLCB4 SNX3 TRAPPC3 SPTBN2 DDX6 TIMM50 BSN HSD17B4 ATP1B2 ARPC4 CCDC127 ANK2 CORO1A LAP3 SRPRA MAP4 RAB35 IDH3A MARCKSL1 EFR3A PDHA1 CCDC93 GLS SLC27A1 PMVK PSMD14 SNTA1 PRDX6 GRIA1 PPP1R21 ALDH5A1 FKBP1B CPNE6 ABCD1 COX6C PGK1 NAP1L4 ABLIM2 CAD WNK1 VPS11 ATP2B1 AARS1 MDH2 AP1S1 HNRNPA1 PYGM LANCL1 ARHGAP26 KIF21A CAND1 SBF2 ANXA2 ATP5ME ARPC3 STXBP1 CHMP4B MYH11 IGSF8 DPYSL2 PACS1 FAAH PRPH ANK3 EFR3B FARSA KIAA1217 SHANK1 AP1B1 COPG1 DNAJA3 RAB7A MT-CO2 UBC HIP1R TUBB3 GLG1 CRKL SCAI LAMTOR1 KIF2C AHCY NDRG1 ATP6V1G1 OLFM1 DTNA RALGAPA1 PRKACB LRRC57 WIPF2 MYL6 TCP11L1 ACSL6 PPP1CB GNB2 NPTN EHD4 RAP1A DLG3 CST3 SIRT2 MTCH1 GNAO1 PRDX1 UCHL1 FBXO2 PRODH ARF5 KIF2B DOCK3 INF2 RPL10A ATP8A2 DDX17 RAB4B RHOG CCT4 RPL12 ALDH4A1 COG3 MAP1LC3A DSTN KALRN FARP1 AKR1C2 PDIA6 GAS7 SLIRP ATP6V1A LDHA ABI1 MACROD1 PLCB1 CHCHD3 TPM1 RIC8A APC EEF1D VCL RPL3 LETM1 CEND1 RPL30 GNA14 MPP2 NLGN2 RIMBP2 FKBP4 PAK1 EPB41L1 TOLLIP NDUFA2 MYO1F MYO1B TBCD ATP6V1G2 GAPDH RFTN1 AHCYL1 CSNK1E PLXNA2 RAB5B BASP1 GAP43 TRAP1 LMTK3 CNTNAP1 DNAJB4 CHMP1A BCAN PLEC TBC1D24 ADAM22 DNAJC19 SEC13 VPS29 MARK1 GRM2 UBXN6 FKBP15 SEPTIN5 HIP1 ACAA1 PLP1 EIF2S1 MYO6 TUFM PLEKHA6 DBN1 TMOD1 GLUL ESYT2 ALDOA TXNL1 TUBB4B BSG TAOK2 AKAP12 WFS1 ATP5F1D SYNCRIP UQCRC1 RAB10 CKAP5 HOMER1 RPN2 PSMC1 SLC17A7 VAT1 LIMA1 WDR48 DNAJC11 ATP6V1D TJP2 LASP1 PLCD3 ATP5F1B RYR2 DOCK1 PLEKHA5 GNB1 VCAN STUB1 SH3GL3 RAB6B NDUFV2 CASK UGP2 ARHGAP21 SEC23A HOOK3 EEF2 IQSEC1 PPFIA2 ARHGAP23 ATP2A2 GFAP RPLP0 AAK1 SEPTIN8 SLC8A2 SACM1L ALDH6A1 CNP PDHB FYN LYN DIP2B ARFGAP2 TUBA4A ABLIM3 AP3B2 SEPTIN7 DAAM2 ATP5MF PRRT1 HSPA4L RPL13 BAG6 RAC1 PHACTR1 SLC1A3 BIN1 CCT7 PGM2L1 IPO7 AMPH LMNB2 ACYP2 STX7 VAMP2 ACO2 NEFL VPS53 DLGAP3 LRPPRC EPS15L1 GNAI3 LSAMP HK1 CLTA GNB4 DUSP3 TPI1 ANK1 DYNLRB1 ERLIN2 LLGL1 CBR1 UBR4 MOG NRAS GAPVD1 DPM1 GABARAPL2 XPO7 CYFIP2 ALDH2 RASAL2 SACS NCKIPSD KTN1 CRAT PEX11B DMXL2 ALDH16A1 YES1 ADGRB1 HSPA1B ARHGDIA DGLUCY ERLIN1 DYNC1H1 BRSK1 ENO1 PLLP TFAM GDI2 AGK AP2S1 DYNC1I2 PTPRZ1 GPHN GNL1 ATP2B4 HSPA6 WDR91 CAMKV FASN ATP5MG CPNE5 ATP6V1C1 GLUD1 HSP90B1 CHL1 CAMKK2 YWHAZ RAB21 RTN4RL2 RUFY3 LRP1 REEP5 OGT THEM6 EXOC8 DNAJC13 PGAM1 CCNY SHTN1 USP5 SGIP1 CAPZA1 HSPA12A LIPE VPS39 CAMKK1 ATL2 PYGB EEA1 GSTO1 BEGAIN MPP7 SYT7 NME3 SPTAN1 NDUFB9 MYL6B PNKD SEPTIN11 DCTN1 ATP13A1 MAP7D1 EHD1 PHLDB1 PSD3 CSNK1D FLOT2 DCLK1 DDX1 RPS3A CDK5RAP3 SORBS1 APOOL LIN7C SCRIB SIRPA CSNK2A1 LIMCH1 LINGO1 CORO2B VDAC3 RAB3A RAB5A AP2B1 VCP ATP1A4 CCT6B DNAJA1 RPS16 HTT GPX4 HECW2 TARS3 NFASC CAPG STOM KANK2 TSG101 MRAS CYRIA CSRP1 CAPZA2 SLC12A2 DPP6 MTX1 RPL8 COX5A GNG2 KBTBD11 PARP1 SLC1A2 RIMS1 FAM171A1 TAGLN3 EIF4G1 ABCF3 DLST EPB41L2 RPS14 MAP1B CYCS FBXO41 FAM107A PLD3 VPS8 RHOT2 CLASP1 FAM81A COX6B1 STAT1 ENO3 HSPH1 KCNAB2 TRIM2 SYNM AHSA1 TTC7B SFXN5 NME1 HAPLN1 DDOST SAMM50 CALM2 BCKDK VIM VAMP3 TUBA1B ROGDI LRRC59 LMO7 ATIC GLOD4 NDUFB10 RHOB STX12 CNTNAP2 EMC1 KLC1 DES PTPRS RPL7 PLCG1 BTBD17 TNC EPRS1 NDUFS2 CS AGPAT5 MAP1A CLU CDKL5 STK32C CIT PRAF2 RASGRF2 EIF3C MTHFD1L GPSM1 CAMK2G NRXN3 ATP5MK MPO STK38L RPL23A MBP C1orf198 SAR1A HACD3 RPS27 SNAP25 MPRIP ATP6V0A1 SKIC2 TPM3 FIS1 PDPK1 WDR37 SLK SLC4A1 VGF GRIN2D IQSEC2 RAB15 NUDCD2 SLC12A5 NDUFB4 RPS13 SFXN3 CTNND1 RHOT1 NRCAM RAB8B ARPC2 PRKCB PLXNA3 CYBRD1 AP2A2 ACOT13 SYNE1 TPM4 SNX5 DDX3X CAMK2A NSF RAPGEF4 CACNB1 SLC25A6 LGALS8 ATP6V1B2 DYNC1LI1 FDPS EMC4 HDLBP KIF3A NRXN1 NEGR1 CKB KIAA1549L WASF3 CPT1A SLC25A3 MCCC2 ROCK2 EPB42 SLC25A11 GUK1 MTDH PRDX5 NEFH KPNB1 ATP4A PTPN23 ARFGEF2 MSN ABHD16A CNDP2 OLA1 CTNNA2 HIBCH NCKAP1 ENO2 NDUFA13 PLXNA4 SLC3A2 YWHAH FLOT1 MPP1 DSP MTARC2 MAOA CRTAC1 CAND2 OPCML CDC42BPB GSTM2 ERC2 CFL2 EHD3 ANXA5 GRM5 HNRNPK ACSL3 TNR EIF2AK2 CDH2 GSTK1 AP3D1 VPS33A PGD ADGRL1 FTH1 PITPNA TBK1 ACKR1 PPP1R7 WDR7 DOCK2 GNB5 COPA STUM EEF1G FAM241B SLC4A4 AMER2 CTBP1 GIPC1 HSPA1L GAK AFG3L2 CDH10 DCAKD AGAP3 WASF2 NDUFS7 WDR1 GOT1 ACTR1A HSPA5 KCTD8 USO1 ABLIM1 GABBR1 TPPP HSPD1 SEPTIN4 LIN7A SNTB2 PPIA MYO5A KLC2 GRIA3 MYCBP2 PCMT1 FSD1 LANCL2 CACNB4 CRYAB GABRA1 ACSL4 CCDC22 AKR7A2 CA4 SLC2A1 L1CAM NDRG2 CAP2 G6PD DCTN2 CAMSAP3 PKN1 ERC1 REPS2 GPI GPRC5B ARHGEF2 RTN1 NCAM2 SHANK2 HADHA DYNLL2 UQCRB CAPN1 VAC14 MAOB MAP6 HSPA8 STX1B AQP4 ANXA1 GRIN1 DARS1 DNAJB1 DCLK2 SEPTIN6 CDC42BPA CSNK2A2 TCP1 DECR2 NDUFV1 MYO1D LONP1 UBE2N PRKAR2A SNX6 EIF4A2 KIAA0513 MVP SRPK2 PIP4K2B CYTH2 AUH LGI1 COASY ANKFY1 CLTB GJA1 PRKCE RPL36 HSPA1A CLIP3 DOCK5 DBNL KGD4 GSK3B TACC1 DCTN3 DAB2IP RAB1B SGSM1 ATP5F1A SPECC1 TAOK1 MARK2 KCNQ2 DOCK4 HSPB1 DDAH1 COQ10B HMOX2 WASHC5 RPL14 RPS18 LRRC8A RAPH1 RPH3A DLG2 BCR PPP1R9A HSPA9 CADPS CYFIP1 BAG5 WASF1 NEFM ARF3 LYNX1 DDRGK1 ICAM5 CMC1 PLEKHA1 EEF1A2 APOD CLASP2 GIT1 ATP6V1E2 PPP2R1A PTK2B AP3S2 UBL4A DOCK10 TUBA1A MAPK1 PABPC1 EPPK1 HGS CRYM SRC MYO1E CA1 ITSN2 FARSB DHX30 FN3K SLC25A18 SNX12 RPL9 IQSEC3 PRPS1 RPL13A HSD17B12 CD59 SHANK3 UBE2V2 HSPA4 GNAS AGL BLVRB MTHFD1 KRAS ACAT1 PTK2 KIF1A RBX1 AP2A1 ATL1 CACNA2D2 MAGI2 GOT2 ALDH3A2 HADH PURA DLGAP2 GNG7 SYNPO FH APPL1 CRIP2 TBCB SYNGAP1 VPS52 BAG3 CAMK2B STOML2 SNTB1 PHYHIP SNX1 MYO1C SCFD1 DOCK9 ATP5F1C NDUFS1 PIP4K2A LCP1 DLAT SFXN1 AP2M1 GRHPR MYH10 NDUFS6 DCX EXOC5 SNX27 CHCHD6 RAB3C PRDX2 CYLD PPFIA3 EXOC6B RHOA RIN1 ATAD1 ATP1A3 MAG PHGDH RAB11FIP5 PIP5K1C SBF1 AGAP2 HSPA2 ELMO2 SRGAP3 DYNLRB2 SEC22B LRRC47 RASAL1 PRMT5 SEPTIN3 KARS1 ATAD3A FXR2 CCDC124 CDH4 AP3M2 SYN1 XPO1 TBC1D17 RAB3GAP1 RALA C2orf72 SH3GL1 CACNA2D1 MAP2K1 RELCH IPO5 AQP1 ALDH1L1 MAP6D1 ABCB8 GDAP1 LMTK2 TSC2 CCT2 TRAPPC9 NPM1 TUBB2A ARRB1 PKP4 MAP2 C2CD5 DECR1 RAB1A PLGRKT GNAI2 AGAP1 SRPRB EXOC4 PPP2R5D EXOC1 PGAM5 YARS1 MYH9 PC SRI OMG GRIN2A DAD1 IQGAP1 RAP1GDS1 TOMM40L SYN3 SYNJ1 DMTN AIP SEPTIN10 ADD2 CDH13 SNX4 NDUFA5 GNG3 OXCT1 ATP6V1H RAP2C DNAJB2 VPS18 ACTN4 SPTB DNAJA2 AP1G1 RTCB TLN2 HSDL1 SHMT2 HADHB CNTN2 PPP3CA AP3B1 CMPK1 LRSAM1 LDHB MAPT NDUFB6 IDH2 PCBP2 CORO1C RAB14 IMMT DGKB KIF5B DLD DAAM1 PEBP1 VTA1 PLXNA1 UPF1 CRACDL MAPRE3 SNPH ARCN1 ACTN1 LRRC73 DPYSL4 PSD ATP5PO HOMER2 GPC1 CEP170B VSNL1 SPTBN4 EPB41 GRK2 GSTP1 RRBP1 RARS1 TOMM20 MYH14 DNM1L LRRC7 PCBP1 TMEM126A DYNC1I1 NRN1 ACTN2 GDAP1L1 AKR1A1 FMNL3 CDC42EP4 BCAS1 NCKAP1L PI4KA UFL1 SLC25A12 NAPG KIF5A YWHAB PURB CAPZB DLG4 YWHAE ATP1B1 SH3GL2 PSMD11 PDE2A ANXA11 AP3S1 RPN1 PPP1CA PFKL PTPRF PLPBP SYNGR3 CC2D1A NIPSNAP1 HARS2 NCAN HCK PCCA PNPLA6 FGF2 TLN1 DYNC1LI2 GPD2 SCRN1 CDK18 ALDH7A1 KPNA1 SYP PSMB6 EZR PRR7 PAICS EDARADD RAB6A POR GNA11 HSPB8 STRN4 VCPIP1 AIFM3 RPS5 CCT8 SDCBP GABRA4 KIF2A FRYL CSE1L SLC25A31 UBE4A PDIA3 KIF5C SLC25A5 DNM1 ATP8A1 ESYT1 COX4I1 PTPN11 PPP3CB DLGAP4 AHNAK CA2 MFN2 WASHC4 PRKAR1A CDK5 ADD3 DNAJB6 FSCN1 NPEPPS VAPB VAPA GK PHB2 GNAZ GNG12 ATP2B3 PRKAR2B CD9 ACOT8 NT5C1B GNAQ KCTD12 PFN1 FABP3 CALM3 PPFIA1 HSDL2 MYO18A TMEM245 PYCR3 ACTB TOMM34 RPS15A TMOD2 CTNNA1 ATP1A2 ARHGAP1 ADD1 AMPD2 APOL2 RPL38 TMEM256 VPS16 ATP5PB HSP90AB1 RPL24 NAPB ITSN1 USP9X PDXP PALM IMPA1 MDH1 RAB11B UNC13A PDK3 ADAM23 RPL6 NSFL1C GRIA2 GNPAT FGG EXOC7 FLII MAP2K2 ARHGEF7 AK5 OGDHL GRIN2B AK1 ROCK1 NHERF2 EVL RPL35 PFKM ATAT1 EEF1A1 EPX YWHAQ ATP5PD C1QBP APPL2 AP1M1 NDUFA9 PTPRD STXBP5 ACTR2 DBT NIPSNAP2 CDC42 ATP6V1E1 HECW1 DPYSL3 RDX HPCA KIAA1549 PSMD2 PCDH1 ABI2 PIN1 GSTM3 IGSF21 AFDN SGCD CFL1 ATP2A1 CRMP1 NDUFA10 PDE1A UQCRFS1 MAPK8IP3 NINJ2 CISD1 PPIB SLC25A13 STXBP3 EXOC6 STX1A SH3PXD2A CAPN5 SFN KIF20B C1QC NCDN RPL18A ACLY USP15 DIRAS2 SCIN TOMM70 RPL4 SIPA1L1 DNM2 C3 VDAC2 UQCRC2 MADD NDUFB8 IARS1 NUMBL ATP1A1 ACTN3 GPRIN1 ANXA6 RMDN3 PACSIN1 WDR47 SEC14L2 PEA15 IRGQ GNAI1 ANXA7 TSC22D4 RPS19 SEC24C DNM3 PPIL1 RPS17 NCALD SH3GLB2 ABR MFF SNX2 COX7A2L NDUFB7 ALDOC DLG1 ANKS1B GGA3 AK3 PRKCG RPS3 SPTBN1 PACSIN2 FMN2 CKAP4 PABPC4 ETFB UBE2M DYNLL1 EPHA4 SSBP1 LIN7B SYT1 FGB PPFIA4 PHB1 PLCD1 ARF1 HSP90AA1 QDPR VPS4A RAB13 ANKRD24 CYB5R1 ABCD3 FLNA CORO2A MAPK3 SCD5 CCT5 CKMT1B BAIAP2 SLC25A1 ATP2B2 JUP STRAP FMNL1 PREX1 FMNL2 TPP1 AKR1C1 NEO1 TAGLN2 CORO1B PDXK TALDO1 LY6H FKBP8 GOLGA7B NT5E CBR3 SLC25A4 RAB5C GLIPR2 MTCH2 ARHGAP35 EFHD2 SUCLA2 COX5B SV2A APOE VDAC1 C2CD4C FABP7 ACP1 DLGAP1 CASKIN1 RTN4 PRKRA MAPRE1 COXFA4 ECI2 EXOC2 OXR1 RAB3GAP2 NEBL GDI1 SCCPDH CCT3 PPP1R12A AASDHPPT CRYZ MINK1 RPS25 SYT5 PADI2 ELFN2 SYN2 CYRIB NNT SUCLG1 GOLGB1 PCLO SESTD1 OGDH HAPLN2 CCT6A HNRNPM NOMO1 ACBD5

Column: NIHMS33579-supplement-3.xls-Supplementary_Table_2-Unnamed_3
Caption: of 1461 proteins (total hPSD), 748 were detected in all three replicates (consensus hPSD; **Supplementary Table 2**)
Genes (1437): UQCRFS1 KIAA0408 OLFM1 SGIP1 COG3 MAPK8IP3 COASY SHTN1 PSMD14 EEF1A1 ATP8A1 NEGR1 SPTAN1 FKBP1B PLCG1 EXOC8 LIN7C GDAP1 FMNL3 VPS52 EZR GNAI3 WASF1 DYNLL1 CTNND2 CCT8 ABR KIF21A NRXN3 DLG4 ATP6V0D1 SNX12 ATP5PB WIPF2 RAB6B SARS1 EXOC3 RAP1GDS1 RAB3C TSC2 CSNK2A2 SLC25A6 NAPB DAD1 CPT1A CSRP1 HECW1 RHOT2 KIF5B CDK5RAP3 OLA1 CDK5 RHOB DYNC1I1 PTK2B STK38L HSPA1A CNP CD59 RASAL2 PACS1 RPS8 SCCPDH CTNNA2 ATP1A1 GSTK1 RMDN3 DGKB SKIC3 COPA MYCBP2 NDUFB6 COX6B1 TRAP1 CRTAC1 PTPRS YWHAQ CAMKK2 SACM1L ATXN10 STAT1 PPP1CC DDX1 ATP6V1E1 CHCHD3 GAK ATP5MF CDH13 PEX11B PACSIN2 HCK SEPTIN5 MAGI2 PDE1A DYNC1I2 NDUFB10 CCDC124 REPS2 PLXNA1 SORBS2 STRN4 PRKACB SLC27A4 CBR3 DPYSL3 KPNB1 HOOK3 CFL1 RPS15A SLC27A1 HPCA CYRIA GNAI1 HK1 FARSA PALS2 PLCB1 TBCB COX6C ELMO2 SH3GL2 PAICS LRRC47 ESYT2 LRRC73 CAMKK1 EPS15L1 ARHGEF2 TUBB3 CCT5 GAP43 STX4 SEPTIN3 SNX5 LCP1 SKIC2 CCT6A CYB5R1 SFN UBE3C AP2A1 LONP1 CISD1 USO1 SGCD ALDH3A2 CHL1 NAP1L4 TKT VPS11 CKAP4 USP5 RALGAPA1 APOL2 GDI2 PPP1CA BAIAP2 ARPC4 TMOD2 NT5E PCMT1 KCTD12 NDUFB8 DNAJA2 KIAA1217 RAP1A PARK7 AKR7A2 PFKM MAPK1 CAND2 ATAD1 VARS1 IPO5 HNRNPM SLC25A46 DPYSL2 ACOT8 CYTH2 WFS1 GOLGB1 ACTN4 PDE2A BIN1 DNAJC11 WDR48 CACNA2D1 SGSM1 C2CD5 SLC1A2 NDUFA10 FGG PDXP CSE1L AP2M1 GNAI2 OPCML AQP4 RPL3 MTCH2 UCHL1 PCDH1 XPO1 ATP2B2 AP3S1 MYH10 CPNE6 DCTN4 NCAM1 PYGM ATP2A2 SIRT2 ACOT7 KIF2C CRMP1 ALDH4A1 MAP6D1 EEF1G LIMA1 EIF4G1 KPNA1 CRYM SYNJ1 TRIO FMNL1 COQ10B PTPRD PHLDB1 QARS1 MAP2 KIF3A DNAJB1 SYNPO RAC1 MADD NDUFA13 MOG ANK3 RPL30 PPP3CA RPL14 SLC25A13 STRAP RAP2C RHOG DOCK4 RAB7A TRAPPC9 IST1 RAB11B PPP3CB RARS1 PRKCG NAPG HAPLN1 NDUFA7 ATP6V1G2 PKM ATP6V1G1 CCDC22 TXNL1 SCFD1 DCTN1 TBC1D24 DOCK9 MAP1A PKP4 DECR1 CLTB PPP1R9B RPL6 MPRIP WASF2 GOT1 AP1G1 BASP1 ACSL4 ALDH6A1 VGF PSMB6 UNC13A RAB5B PLXNA4 GNA11 GRIN2B SEPTIN2 ATP5ME PLP1 GLUD1 FDPS AP2S1 GRIA3 PALM WNK1 HSPA12A PURA CCT3 RAB6A UGP2 RPS16 GSTP1 RPL7 WASHC4 CTNND1 STIP1 GRIN2D MINK1 LY6H RHOA DNAJB6 DOCK3 SHANK1 SLK CYTH3 HSPA6 TRIM2 KIF5A WASHC5 CA1 PLCD1 RPS13 CPNE5 LIN7A KRAS SLC25A4 TUBA4A CORO2B SEPTIN11 RPN2 EXOC5 HGS ADGRL1 DNM2 PDK3 MAOB NRN1 MCCC2 CRIP2 VPS8 HSPB1 HNRNPA1 CYRIB VAMP2 TWF1 DCX SEPTIN7 DUSP3 CKAP5 DDX3X MARK2 YWHAE LGI1 VCL ESYT1 RPLP0 MAPK3 PLEC CEP170B LAMTOR1 ERBIN KCNAB2 PADI2 MACROD1 CYFIP2 EEF2 C2CD4C RELCH PC ATP5MK COX5A LANCL2 LSAMP ROCK2 SNX9 OGDH APPL1 ADGRB1 VPS29 IQSEC1 SNTB2 EXOC6B GPRIN1 ATP2B3 PACSIN1 CAPN5 PLCB4 PTPRF GSN MACF1 ACACA ADD2 CACNA2D2 RTN4RL2 SFXN3 RPL8 KALRN MAPT EFR3B DLAT FXR2 MARS1 AKR1C2 COPG1 DDOST GSTM2 MBP PCBP2 CDH2 AHNAK KLC2 ARHGAP35 ATP6V1C1 RIMS1 FASN PPFIA2 LRP1 GNB4 RAB3GAP1 CS ACTR1B IGSF8 NSFL1C NHERF2 GABARAPL2 APPL2 DDAH1 OGT PPP1R7 FAM241B TPI1 SIRPA CAPZA1 PGM2L1 DBT KARS1 HADH DYNLRB1 SLC8A2 HSP90AA1 PPP2R5D ATAD3A LRRC40 RTN1 MAPRE1 MAPRE2 ACTN1 PCLO SBF1 EIF4A2 HDLBP RIC8A CTBP1 SYT7 APOE SV2A RAB18 CEND1 UBA1 VIM CDC42BPB MTARC2 VPS51 GRK2 PDXK TAOK2 YES1 CHMP4B GLG1 DECR2 MYO1C PRDX2 SEPTIN8 RTCB CLASP1 CLU PRRT1 WDR47 ATP1A3 RAB11FIP5 CALM3 RAB3A OGDHL RASGRF2 CCT6B AGK AAK1 CTNNA1 LIPE ENO1 EPB41L3 SH3GL1 PIN1 PCBP1 PDHX VDAC2 EFR3A ROGDI PRKCA SBF2 SPIRE1 KIAA0513 CTNNB1 TMEM245 VTA1 ATP6V0A1 AP3S2 TBCD AMPD2 DOCK2 NDUFS6 CAPG VAPB PLXNA2 DCTN3 ARHGAP26 DCLK1 STOML2 AP1M1 DLGAP3 ELFN2 PMVK DDX17 SLC12A2 ATP5PD IMPA1 RAB21 PYGB DNM1L DPYSL4 PPP1R12A MTCH1 GLUL SAMM50 FLOT2 PDIA3 GGA3 DPM1 AHCYL1 ITSN2 CHMP1A ATP5MG HSPD1 NDUFA9 RPL7A TAGLN3 HOMER1 NLGN2 FLNA GNA14 CRYAB SHMT2 CNTNAP2 DIP2B KIAA1549 TRIM3 ABCF3 NDUFA12 AK3 MYO1D DARS1 ATP5F1C ATL1 ACAT1 TUBB4A APOD AP3B2 NCDN UBE2N PPFIA4 PHF24 MAP7D1 MPP7 RAB4B SPTBN2 RPL12 DBN1 SCRN1 IQGAP1 HIBCH PHB1 VCPIP1 HIGD1A AGL NME3 GPI ABLIM2 PHB2 SNX27 PSD3 EXOC7 IARS1 DNAJC19 AUH GLS ATP12A CALM2 ALDH16A1 CCT2 HACD3 VPS4A UQCRB LMTK2 PKN1 ABI2 SYN1 DBNL KIAA1549L HMOX2 COX7A2L LDHA GSTM3 PIP4K2B TBK1 SH3GLB2 CDK18 RPL23A BAG5 NDUFB7 ABLIM1 GNAO1 SPTBN4 VAC14 RPS19 PHGDH RPS17 MAP1LC3A TOMM70 TMEM126A IMMT GLOD4 PLXNA3 AGAP1 FARSB ACKR1 NCALD KIF1A ACSL6 CYCS UBE2V2 GNB2 PLLP NEO1 MPP2 EHD1 ROCK1 NIPSNAP2 CASK SEPTIN9 UBL4A ANKRD24 CSNK1D SHANK2 BCKDK ETFB IDH3A RAB13 CACYBP VPS45 PLPBP WASF3 PFKL NPM1 GNAZ DHX30 GRIN1 TNC SEC24C RHOT1 ANXA2 ABI1 NPTN HSPA4L PNKD PHYHIP GPRC5B TUBG1 DCAKD TSG101 PRODH GPD2 CAP2 RUFY3 CLIP2 NDUFB4 PLGRKT DLG3 DLD SESTD1 AP3D1 ICAM5 CCDC127 DMTN RPS18 NSF FN3K ARFGEF2 SAR1A MYH11 SCAI PDHA1 IRGQ ANKS1B AGAP2 RAPH1 UBE2M BLVRB CSNK1E AP1B1 WDR7 C1QBP MYO1B GSK3B RASAL1 HSD17B4 SYNE1 CAND1 SEC14L2 MAG SCIN CRKL AP1S1 CDKL5 RANGAP1 JUP NDUFS2 KANK2 ATP6V1H PARP1 COXFA4 STX12 PPP1R9A IGSF21 RAB8B PABPC1 VDAC1 EIF2S1 SNTA1 CAMK2B RPS27 PDHB TJP2 RPL13 RAB10 MARCKSL1 FKBP4 PRDX6 ABCD1 ATP6V1B2 ACTR2 SNAP25 RPL38 EPX GRIA2 CCDC93 PLCD3 NINJ2 ALDH5A1 ACBD5 NDUFS1 ABHD16A DYNLRB2 VAT1 FARP1 DOCK10 ATP4A RAP1GAP ANKFY1 HSPA2 HNRNPK UPF1 KIF5C LRRC59 PHACTR1 TPM1 NDUFS3 PGD RPS11 LINGO1 ENO2 TMOD1 LDHB WDR91 ALDH1L1 CSNK2A1 ACTN3 SNTB1 LMNB2 PRKCE RGS7 SPTBN1 FH SYT5 MYL6 TOLLIP REEP5 ALDOC ARRB1 TCP1 PRKAR2B APOOL CDH10 AARS1 PSMD2 BSN KIF2B RALA ARF1 RPL18A GAS7 CAP1 SFXN5 CAPZB VPS33A G6PD FYN EPB41L1 EHD3 MSN LRSAM1 L1CAM ABCD3 CRACDL LASP1 SLC25A5 NDUFA2 RRBP1 UBC BCR TMEM256 ACO2 ATP8A2 FRYL VAMP3 DSTN SYT1 DDRGK1 ANK2 PLEKHA1 ATP5F1B MYO5A GRHPR DAAM2 CKMT1B AP3M2 CORO1C FBXO41 ARF5 RAPGEF4 MAP2K2 SLC17A7 USP15 FLOT1 ATP6V1E2 SRGAP3 SNX4 PYCR3 EDARADD IQSEC3 SLC12A5 NDUFA5 CYBRD1 AKAP12 LMO7 PRKAR2A RPH3A EEF1D STXBP3 ENPP6 LIMCH1 GABBR1 HTT DYNC1H1 PRKRA FKBP15 LYN FGB SH3PXD2A PPFIA3 PRAF2 ADAM22 GPR158 DCTN2 SLC3A2 NCKAP1 ACSL3 TLN2 ARPC2 GIPC1 PFN1 TPM3 SLC25A3 TUBB2B MDH1 NDUFV2 STXBP1 PTPRZ1 TUBB2A SLC4A1 TOMM40L SLC1A3 AHSA1 HSPA4 PI4KA TNR ADGRL3 MYO1F STUM SLC25A1 PPIB HECW2 HSPH1 IDH2 CLTA AIP RPS5 PEA15 ATIC UBXN6 ATP5F1A MAP2K1 FAAH CLTC PLD3 NPTX1 HSP90B1 AMPH TAOK1 EMC2 PDPK1 CORO2A YWHAB GNL1 CNDP2 CDC42EP4 RPL35 VSNL1 ANXA11 TPPP HSDL1 HSP90AB1 ERC1 INA CRYZ NCKAP1L LRRC7 MFF EXOC1 SUCLG1 SEC22B TNPO1 NDUFB9 ATP1B1 SLC4A4 OXR1 CIT DLGAP4 MAP1B PTPN23 EXOC6 SLC2A1 GUK1 GRIA4 AP2B1 ERLIN1 BAG3 MTX1 RAB5A TPP1 PLPP3 KGD4 DNAJA3 ACAA1 COX4I1 CA2 AP2A2 USP14 CST3 NRXN1 MYH14 TRAPPC3 PLEKHA5 PGAM1 EMC4 EEF1A2 DYNLL2 ACLY TBC1D17 BEGAIN PPID EPPK1 VPS53 DST CADPS ACTR3 YARS1 DSP QDPR LANCL1 TARS3 VAPA RTN3 CMPK1 ANXA5 LRRC57 GPX1 ARPC3 CAMK2D UQCRC2 GNG7 DNAJC6 RAB15 CAMSAP3 RPS25 CAMK2G MTDH AASDHPPT FSCN1 PBXIP1 DOCK5 PDE8A CC2D1A DNM3 HADHA SND1 AGAP3 EIF3C DAB2IP UBR4 ALDH7A1 GDAP1L1 CFL2 EPB41 AP3B1 MAP4 PRDX5 HSD17B12 CAPN1 RFTN1 GAPDH KCTD8 TFAM PREX1 WDR37 NNT C1QC VPS35 MFN2 FABP3 SRPK2 CDC42BPA PNPLA6 BTBD17 MAOA NDRG1 SEC31A PURB NEFH RPL9 RAB35 CD9 GOT2 MYH9 TOM1L2 SCRIB SH3GL3 SRPRB PPFIA1 SDCBP ARHGAP21 OXCT1 BRSK1 ABLIM3 SYN2 SYNM SEPTIN10 CYFIP1 DNAJC13 PPIA EPB41L2 EPB42 SPTB AFG3L2 PDIA6 RPL13A RPL24 ARF3 PIP5K1C PRKAR1A AHCY HSPA8 AKR1C1 STXBP5 CNTNAP1 AGPAT5 GSTO1 AK1 ATP5PO STOM ATP13A1 KIF2A SLC25A11 PGAM5 PRKDC BCAS1 TUBG2 RDX DTNA ATL2 RAB1A RPL36 PGK1 SRC THEM6 GABBR2 C1orf198 MTHFD1L POR NME1 RYR2 STX7 XPO7 COX5B MPO ACP1 PSD TOMM34 ATP2B4 FLII WASL ADAM23 ATP6V1A MTHFD1 DNAJB2 RPS14 ATP1A4 FAM81A GPC1 TLN1 RIMBP2 GAPVD1 SYP PTPN11 ATP1B2 MAPRE3 IPO7 LLGL1 GJA1 PLEKHA6 GRIA1 SCD5 ANK1 ACYP2 FSD1 PRKCB DLG1 CASKIN1 CALCOCO1 VDAC3 AFDN MYO6 GPHN EEA1 ARHGAP1 PPIL1 ENO3 PEBP1 SLC25A18 EMC1 DLG2 CORO1B WDR1 APC NEFL NDUFV1 TUFM DAAM1 ABCB8 CLIP3 STK32C CNTN1 ACTR1A NCAM2 FABP7 GNG2 TJP1 NDUFS7 BSG FBXO2 CACNB1 LGALS8 CDC42 PTK2 DYNC1LI1 RAB3GAP2 STK39 RAB14 ITSN1 USP9X HIP1 TALDO1 PRR7 MARK1 NIPSNAP1 AQP1 KTN1 ARFGAP2 ANXA6 KBTBD11 PFKP SYNCRIP ADD1 EHD4 UQCRC1 PSMD11 SEPTIN4 GNG3 DNAJA1 AK5 INF2 NOMO1 GK CACNB4 ECI2 ARHGAP23 CAMKV SNX6 MAP6 YWHAH GNAQ RPS3A HSPA9 RPN1 GNG12 MYL6B RIN1 TUBB4B GNA13 NUDCD2 SFXN1 CYLD ANXA1 FMNL2 SLC25A22 DOCK1 AKR1A1 DNM1 SACS DLGAP2 CAD YWHAG SLC25A31 ERC2 MT-CO2 GABRA1 TAGLN2 SLC25A12 CACNB3 HARS2 LRPPRC NAPA STX1A TACC1 EFHD2 LIN7B GRM2 NEBL UBE4A ACTN2 NRAS HSPA1L ARHGEF7 YWHAZ TCP11L1 VPS18 STUB1 KLC1 NFASC LYNX1 CAMK2A ALDH2 SRPRA HAPLN2 DNAJB4 NCAN CCT4 SRI NCKIPSD GNB1 CDH4 DES ATP6V1D DMXL2 C3 PPP1CB VPS16 HOMER2 HSPA5 PABPC4 HIP1R CHCHD6 SEPTIN6 VCP PDCD6IP ATP5F1D CMC1 B3GAT3 MDH2 FKBP8 ATP2B1 SPECC1 ATP1A2 RTN4 SEC23A TUBA1B SORBS1 NRCAM ATAT1 FMN2 ADD3 BAG6 DIRAS2 CCT7 CRAT SUCLA2 PAK1 SYNGR3 NUMBL LRRC8A MRAS CKB GNAS STX1B RBX1 NDRG2 MPP1 FAM107A DYNC1LI2 SSBP1 AIFM3 KIF20B SNPH ARCN1 EVL ALDOA C2orf72 PIP4K2A SNAP91 PITPNA EPHA4 GLIPR2 VCAN GPX4 SLIRP MVP GRM5 GFAP SNX1 CNTN2 DCLK2 SYNGAP1 MYO1E BCAN RAB5C SHANK3 ARHGDIA DDX6 TSC22D4 GOLGA7B CLASP2 LMTK3 SIPA1L1 CORO1A EIF2AK2 PRPH GDI1 NT5C1B EXOC2 CCNY ANXA7 NEFM OPA1 IQSEC2 AMER2 KCTD16 RPL4 RPL10A KCNQ2 TPM4 FAM171A1 CAPZA2 PPP2R1A OMG GPSM1 NPEPPS FGF2 SEC13 VPS39 GABRA4 PRMT5 TUBA1A DLGAP1 HSPB8 DLST LETM1 GNB5 GNPAT DPP6 PCCA ACOT13 PRPS1 CALM1 RAPGEF2 HSDL2 RPS3 PPP1R21 CBR1 SNX3 TIMM50 SYN3 TTC7B HADHB UFL1 GRIN2A FIS1 SNX2 LAP3 CA4 EXOC4 PSMC1 DMWD DGLUCY TOMM20 FTH1 EPRS1 ERLIN2 GIT1 PRDX1

Column: NIHMS33579-supplement-3.xls-Supplementary_Table_2-Unnamed_4; NIHMS33579-supplement-13.xls-Supplementary_Table_12-PSD
Caption: of 1461 proteins (total hPSD), 748 were detected in all three replicates (consensus hPSD; **Supplementary Table 2**)
Genes (1394): GSTM2 SUCLA2 CLTB ALDH7A1 KIF21A LYNX1 RTN4RL2 MAPRE3 PKP4 TUBB2B MACF1 ATP13A1 MRAS LZTS3 PRKAR2B ATP6V0A1 FSCN1 GIPC1 G6PD NDUFA2 AP3B1 ANKS1B PSMD14 CNP BAG6 VGF DBT PABPC1 CLTC RPS14 HECW1 NCAN HSPB1 MCCC2 PRKAR2A RHOT2 NEGR1 PMVK SHANK2 PPP2R5D EXOC6B CDC42 NAPA NAPG CTNNA2 ATP2A2 DPYSL4 GSK3B SGIP1 ATP5PB DARS1 NDUFB6 PPP1CB GRIN1 DES EFHD2 BRSK1 SLIRP TCP11L1 PAM16 GRM2 PLEKHA1 TUBA1B AP3B2 ATP1A3 CEP170B DYNC1LI2 SEPTIN5 RDX CDC42BPB CAPG PRKACB CADPS HNRNPA1 SEPTIN8 RPL24 ARRB1 ACTN1 CAP1 DNAJC13 DNAJC6 CMC1 MADD ANXA5 RAP2C NPTN SNPH TPM3 LCP1 ACTR1B CRYZ RPL7A APPL2 ALDH5A1 UGP2 SAMM50 DGKB KIF5A FMNL2 ANXA6 KRAS HSPA4 HDLBP WDR91 DNM1L GDI2 ENO1 USP9X RANGAP1 ATP1A2 STX12 ACAT1 SDCBP CNTNAP2 GNA13 ACYP2 RAB6B TOMM70 GNL1 TBC1D17 RGS7 SLC3A2 MINDY4 UBC MFN2 CST1 SHTN1 MARK2 OLFM1 HTT CLASP1 SPECC1 GUK1 CDH4 CYBRD1 ADAM23 MPP1 AP2A2 KGD4 RPL35 AIFM3 SYP CRYM RPS5 UBE4A RAB13 STOM ATP5MK NRN1 CYRIA CDH2 ALDOA GNAI1 NDRG2 GABRA1 SYT7 GK CTNNA1 PACSIN2 LLGL1 MAPT CFL2 SEPTIN11 ATP6V1H SYNPO STAT1 TSC2 NAP1L4 STXBP3 SEC13 RAPH1 GRIN2D CCDC127 LRRC7 RPL23A FAAH CRIP2 TKT TPPP LMNB2 ATP1A4 CDK5RAP3 FARSA CCT7 EPX CORO1A ETFB CALCOCO1 HAPLN2 PABPC4 TLN2 IPO7 NLGN2 RPS15A RPL30 RAB5A GAK VPS18 LONP1 ATP5F1D CALM3 PRKAR1A ACTR3 KCNAB2 PDE1A GLUL COX6C MACROD1 PEX11B PDK3 CTNNB1 CD9 KIAA0513 PPP2R1A RAB3GAP1 VPS53 AKAP12 ARPC3 YWHAZ LDHB RBX1 PLCD3 USO1 DYNC1I1 AKR1C1 SEC14L2 SCIN DNAJC19 XPO7 RAP1GAP DLD LRSAM1 TLN1 KIF2C UBE2M VPS16 AGL ANXA2 ENPP6 ERLIN2 SLC25A4 DCTN3 DCLK2 KIF2A CISD1 NDUFS3 SND1 SNAP91 CHMP4B SLC27A4 SLC1A2 CAMKK2 ANK2 ACTB ABR DYNC1H1 PRRT1 PRPS1 VPS33A CDC42EP4 GPHN ABLIM2 PPFIA3 ADGRL1 CRAT RPS11 CNTN1 RPL6 SEC24C PDE2A DOCK5 OGDH RASAL1 SCRN1 UBL4A BCAN NDUFV1 PLCB4 UBXN6 GRIA3 CAMKV PLEKHA6 MAP2 FN3K CACNB4 AGAP1 RIC8A CACNB3 DOCK10 UBR4 HSPD1 EFR3B CA1 MVP SV2A NOMO3 STX4 PLCG1 DLGAP1 FAM241B EPRS1 RASAL2 NUMBL STX1B SPTAN1 THEM6 JUP AMPH ATP6V1B2 TJP2 FMNL1 ROCK2 CAMSAP3 RAB11FIP5 MYO1F RAB11B STRN4 GOLGA7B TUBG2 SLC4A4 LMTK3 CNDP2 HSPA1B LRP1 C2orf72 BSG RAB7A GNAO1 PDE8A AP2S1 LAP3 MYO5A FMN2 YWHAQ RUFY3 CLU CPNE5 RTN3 DHX30 SPTB PALM2AKAP2 ARHGAP21 GDAP1 CPT1A TUBA4A ATP2B4 EPS15L1 GLG1 EPB41L2 PLEKHA5 CRACDL STK38L TAGLN3 C2CD5 UCHL1 STOML2 IDH3A AFG3L2 PRPH PDIA6 IMMT PPP1R9B PFKM FGG NDUFB7 ACTN4 EEF1A2 ADGRL3 CYFIP2 CDK5 LIN7A NME3 GPRC5B HCK ATP5F1B ARFGAP2 AIP CTNND2 AFDN DIRAS2 COQ10B SLK RAB18 TACC1 MAG SH3PXD2A AHCYL1 TRAPPC3 APPL1 VAPB PRKCE LRPPRC MBP CAPZB ARHGAP44 MAP4 ATXN10 TNPO1 SLC17A7 TUBB4B HPCA UQCRB GSN TRAPPC9 RAC1 EIF4G1 PXMP2 GIT1 PPP1R21 RYR2 NPEPPS MFF RHOG COX7A2L CAPN5 SYNGR3 MAPK1 TBK1 HOMER1 SLC1A3 DOCK4 TVP23A SLC25A22 QDPR WFS1 RPL36 IPO5 C1orf198 PHB2 VTA1 ENO3 GABBR1 CS RIMS1 DNAJA2 DLGAP4 MAP1LC3A NDUFS2 HSPA12A BASP1 SNX5 FH ABHD16A PSMB6 PGD AHCY SYNE1 PLXNA2 HADH TUBB4A SYN3 DSP ATP2B3 GLUD2 LRRC40 HSPA9 DLST SLC12A5 CFL1 CHL1 PSMD11 ACLY PLP1 LRRC47 FDPS NSF PURA ESYT1 DTNA LIPE SPTBN1 CYLD VAT1 PFN1 KLC1 EIF4A2 DCLK1 TAOK2 SCRIB AP1M1 CALM2 DCAKD EEF1A1 CAND1 RAPGEF4 WNK1 ATP6V1G2 NIPSNAP1 RAB1B GRIA4 GOT2 TPP1 SPIRE1 TBC1D24 VPS51 GRIN2A CSNK1E BCKDK GNAS ARHGAP35 CRMP1 SNX4 UBE3C DNAJB6 MOGS DYNC1I2 DDX6 LDHA GGA3 LRRC73 GSTM3 FKBP4 SGSM1 TOMM34 MAPK8IP3 YWHAG NPTX1 RPL38 ANKRD24 PRKCA PPP1R7 SNX12 ARHGEF7 RAB3C SKIC2 IMPA1 TRIM2 SLC25A1 MARCKSL1 PCMT1 ERLIN1 ACOT13 WDR48 MYO1B RARS1 KIF5C ABCD3 MTX1 EPB42 AKR1A1 HGS DLAT ADD2 ENO2 GAPVD1 HIBCH PTK2B CCT2 SNX9 CORO2B BCAS1 SACS GNG12 NDUFA10 MARK1 NCKIPSD OGDHL MAP7D1 SNTB1 RPS27 DNAJB4 CKAP5 VPS29 VARS1 AASDHPPT SNX2 EEA1 KCTD8 TSG101 DDX3X TBCB HNRNPK CYTH2 QARS1 PRMT5 FIS1 FLOT1 DNAJA3 CCT6A AAK1 HOMER2 UBE2V2 SH3BP1 SIRPA RAB3A SYNCRIP TMEM126A COASY MTHFD1L PCLO TJP1 RTN1 MYH10 DLG1 LSAMP CORO1B MYO1E IARS1 KBTBD11 ALDH1L1 TUBA1A PURB GABARAPL2 RPL10A PLPBP APOE PLCB1 NRAS OLA1 SNX27 SEPTIN3 DPM1 PGM2L1 NEFH CNTN2 ARPC2 ANXA7 EMC2 CA2 NME4 PCBP2 OXCT1 CMPK1 HK1 HSPH1 IQSEC2 PPP1CC RRBP1 FRYL CAD BAIAP2 PRDX1 PPID GFAP DNAJB2 FTH1 SKIC3 PREX1 KARS1 LGALS8 RAB10 CAND2 NUDCD2 TUBB2A RPN1 CHMP1A GNA14 CASKIN1 CLIP3 EXOC2 TMEM245 MTHFD1 LIMCH1 FGF2 SORBS2 COX5B AGAP3 MYL6B HSPA1A NEBL CHCHD3 FAM107A STUB1 CRTAC1 EFR3A RHOT1 PPFIA1 TM2D3 MYO1C RAP1A RMDN3 BAG5 ABI1 B3GAT3 ATAT1 ATP5F1C PPP1R9A IQSEC1 NSFL1C COX4I1 TPM4 FXR2 MTARC2 MDH2 PLPPR4 HNRNPM NIPSNAP2 MYH11 GNPAT TNC CYCS ALDOC CLASP2 SARS1 NFASC YES1 SPTBN4 INA ERC1 DNAJB1 TALDO1 PPFIA4 GNA11 PITPNA ATP5F1A CEND1 MTCH1 GAS7 FLOT2 ACP1 GSTO1 ACSL4 PACS1 PRKCB PEA15 ANXA11 IDH2 VPS35 SIPA1L1 CHCHD6 AKR1C2 CCT8 CAMK2A CNTNAP1 ABLIM3 EIF2S1 CCDC124 SCCPDH APOD GNAI2 PYGM IQSEC3 CCDC22 DNAJC11 MYO18A ARHGAP1 AP3S2 ATP6V1G1 SEPTIN9 SACM1L HARS2 FAM171A1 KPNB1 FLII UQCRC1 SYT5 DNAJA1 NHERF2 C1QC MYL6 STK39 PYCR3 CAPZA1 AGAP2 VAMP3 ANXA1 CAMK2B PIP5K1C HAPLN1 ALDH6A1 AKR7A2 GAP43 CACNA2D2 VCPIP1 CLIP2 DOCK9 EXOC8 ACAA1 CRKL AGK CSNK2A1 INF2 ALDH3A2 HADHA RAB8B ARFGEF2 PSD3 SYNJ1 RPH3A PRDX6 KTN1 SRPK2 SLC25A12 PDIA3 CDC42BPA SH3GLB2 PSMC1 RALGAPA1 CAP2 ATP5ME WASHC4 HSPA4L MAP6D1 MYO1D ARCN1 SNTB2 UQCRC2 PHGDH FGB SFXN1 DOCK3 MYO6 RTN4 ADAM22 DST TWF1 REEP5 LIMA1 POR MTCH2 MAP6 KALRN DYNLRB1 NCKAP1 SCFD1 GNB4 PHYHIP ATP1B1 NCAM1 MAOB CCT4 PARK7 PPIL1 SEPTIN7 COG3 EHD4 DDAH1 PCCA BSN GOLGB1 GLIPR2 FABP3 ACOT8 EXOC3 CDH13 VDAC1 ANKFY1 SH3GL2 RIMBP2 CCNY LMTK2 AHNAK BCR LETM1 SPTBN2 EEF1D DAD1 DPYSL3 NTM ATP4A PPFIA2 ACSL3 USP15 HECW2 ACBD5 GPRIN1 GSTP1 KLC2 C2CD4C RIN1 STXBP5 ECI2 TOM1L2 PKM ADD1 PTPN11 PDXK APOOL CAMK2G UBA1 FBXO41 TMOD2 MOG IST1 PLXNA1 MTCL3 WASL ITSN1 DOCK1 PDCD6IP ACTN2 REPS2 RPS13 MAGI2 ABCF3 ATP1A1 GRIA2 GAPDH GNB1 AGPAT5 NEO1 WIPF2 PLLP SCD5 SLC25A31 NDUFB9 UQCRFS1 RAB5B ALDH16A1 NDUFV2 DYNLL1 PLEC DCX KIF5B WASF2 NCALD SAR1A ATP6V1A NDRG1 ESYT2 DPP6 HADHB MPP7 COPG1 PLCD1 AARS1 SUCLG1 STUM RPS19 GNG2 ARHGAP39 NDUFS6 HSPA6 HSPB8 SRPRB PGK1 SHMT2 PIP4K2A PRDX5 APOL4 CDKL5 ATL1 MAPRE2 WDR7 GPI SHANK1 DLGAP3 PRKCG KIF20B PTPRD EPO RPLP0 GLS BLVRB STIP1 EXOC1 SLC27A1 RTCB LIN7B LY6H SRGAP3 DNM2 CLTA WDR37 SEC23A ARF3 NINJ2 TPM1 TOMM40L TRAP1 RAB6A EXOC6 CAMKK1 NCKAP1L ELFN2 IGSF21 RPL8 MAP1A SH3GL3 FYN YARS1 IRGQ PALM NDUFA12 COPA CYB5R1 TPI1 CACNB1 EXOC4 UPF1 GPX4 HMOX2 SLC25A46 PFKL GNB5 RPS3 RAP1GDS1 AQP4 RPL3 NDUFA5 PLD3 CASK SFXN5 HIGD1A PNKD PLPP3 WDR1 SYNGAP1 AP3S1 TSC22D4 SLC12A2 OXR1 AP3M2 NAPB EPB41L3 SLC25A13 RELCH DUSP3 HOOK3 RAPGEF2 HSPA1L OPA1 DCTN1 DCTN2 SH3GL1 SLC8A2 PHLDB1 ACTR1A KPNA1 ATP5PD CCT6B KIF2B DECR1 AK5 CACYBP MAP1B AP2B1 NRXN3 SYN2 TMOD1 CBR3 SIRT2 TIMM50 DLG3 TAGLN2 LGI1 ACKR1 RALA GABRA4 PADI2 PPP1R12A KIAA1549L HACD3 IQGAP1 HSDL2 SLC25A11 GRM5 GPR158 WASF3 STX7 ELMO2 CSRP1 PRR7 UFL1 ITSN2 RAB1A DNM3 NEFM LAMTOR1 ANK1 ARHGAP26 KIAA1549 PFKP HSPA5 PTPRZ1 PRDX2 GSTK1 DBN1 DLG2 GDI1 NRCAM SFN ATAD1 RAB4B MINK1 HSDL1 EDARADD SYN1 PTPRS TUFM SESTD1 RHOA L1CAM PLXNA3 CSE1L ATP12A RPL9 PDHB ERBIN TUBG1 MYH9 MAP2K1 ARF5 SEPTIN10 TTLL3 VIM VAPA GNAI3 PPP1CA USP5 PTK2 NRXN1 TRIO VSNL1 SSBP1 GPSM1 SYT1 HIP1 CA4 ADD3 YWHAE EPHA4 PTPN23 PPIA PRKRA CTNND1 GRIA1 RPS16 DAAM1 RAB35 MDH1 ATP6V1D CTBP1 RAB5C C3 GPC1 DMTN AK3 RPL13 CCT5 RASGRF2 DCTN4 ARHGEF2 AP2A1 DLGAP2 MAPRE1 PHF24 VPS11 VDAC2 DYNC1LI1 ICAM5 ATIC ATP6V1E1 RHOB NDUFS7 GDAP1L1 FABP7 PARP1 SNX1 PYGB APC CSNK2A2 ATL2 AMPD2 SEPTIN2 SLC25A3 DAB2IP C1QBP TBCD MYCBP2 CAPN1 DIP2B TOLLIP ATP2A1 DDX1 CORO1C MAOA STRAP AMER2 AP1S1 HSPA8 EPB41 CCDC93 CACNA2D1 ABI2 EPB41L1 EHD1 EMC1 TXNL1 PTPRF CKAP4 NNT DBNL STK32C ALDH2 SNX6 COX5A RFTN1 KIF3A FBXO2 CPNE6 PCDH1 NT5E RAB21 EZR ACO2 VPS45 PEBP1 EXOC7 CC2D1A SLC2A1 FKBP1B SLC25A18 IGSF8 ERC2 ROGDI CYTH3 SCAI ATP8A2 PLGRKT MAPK3 SBF2 MPRIP GNG3 KIF1A ANK3 SNAP25 RAB15 DOCK2 DSTN SLC25A5 ALDH4A1 WASF1 PDHA1 PC DDX17 TNR NDUFA9 LANCL1 ROCK1 BIN1 ABCB8 ATP2B1 EHD3 SRI GNAQ GLOD4 SGCD AP1B1 BEGAIN CRYAB HSP90AA1 FLNA EMC4 TMEM256 SORBS1 CAMK2D PHB1 PDPK1 TOMM20 MYH14 RPL4 NDUFB8 DLG4 FKBP15 TFAM DDRGK1 HIP1R WASHC5 LMO7 PBXIP1 PALS2 VPS39 HSPA2 NCAM2 SHISA7 DAAM2 PCBP1 MPO PPP3CA ATP2B2 MAP2K2 ATP6V1C1 SNX3 PKN1 CBR1 LRRC57 SLC4A1 CCT3 ATP6V0D1 ADGRB1 RPSA SEPTIN6 DGLUCY ATP5MG CD59 UNC13A KCTD16 MARS1 GPD2 LANCL2 RPL14 SEC31A PSD PDHX PSMD2 SBF1 NDUFS1 GABBR2 VCL COXFA4 VCAN SNTA1 STX1A LRRC8A ABLIM1 RAB14 AP3D1 VCP PNPLA6 YWHAH FARP1 PPIB VPS8 DMWD VDAC3 NT5C1B ATP8A1 MYL12B HSD17B4 NCDN CAPZA2 SFXN3 EIF2AK2 AK1 ACSL6 GRK2 CDH10 TCP1 EVL YWHAB RAB3GAP2 LIN7C SRC MTDH SRPRA FMNL3 FSD1 FARSB CORO2A OPCML AUH LRRC59 CDK18 FASN MSN KIAA1217 PRODH EEF2 DYNLRB2 LINGO1 PPP3CB DNM1 XPO1 PIN1 OGT HSD17B12 VAC14 CKB PAICS KCTD12 NDUFB10 CYRIB FKBP8 CSNK1D LASP1 AHSA1 COX6B1 ARF1 GOT1 MPP2 SLC25A6 PHACTR1 DPYSL2 CIT AP2M1 GNAZ BAG3 EXOC5 OMG PAK1 TAOK1 USP14 STXBP1 KCNQ2 VPS4A ATP1B2 TRIM3 RPN2 DMXL2 GRHPR KANK2 TTC7B PACSIN1

Column: NIHMS33579-supplement-12.xls-Supplementary_Table_11-Hub_Proteins
Caption: complexes bound to PSD–9514 showed significantly lower dN/dS than other hPSD proteins (Fig. 2c, **Supplementary Table 11**)
Genes (22): DLG1 STX1A DLG4 VIM FYN YWHAQ SRC GRIN2D YWHAH RAC1 YWHAG LLGL1 CAMK2A YWHAB ACTB TUBA4A HSPA8 CTNNB1 GRIN1 DLGAP1 YWHAZ SPTAN1

Column: NIHMS33579-supplement-12.xls-Supplementary_Table_11-Unnamed_1
Caption: complexes bound to PSD–9514 showed significantly lower dN/dS than other hPSD proteins (Fig. 2c, **Supplementary Table 11**)
Genes (23): CTNNB1 HSPA8 STX1A FYN ACTB YWHAB DLG4 LLGL1 DLG1 TUBA4A GRIN2D YWHAZ SPTAN1 DLGAP1 GRIN2B CAMK2A GRIN1 YWHAG RAC1 YWHAH SRC VIM YWHAQ
